Source: Rummagene, which extracts columns of genes from supplementary tables. Genes are given as human symbols even where the study used another organism, and not in the table's order.

Genes (11): CSGALNACT2 CSNK2A2 DNPH1 EXOSC5 HIPK1 L3MBTL2 LGALS3BP MBNL2 PHF21A RAP1A SPRYD4
Column: ijms-26-01287.nxml-Table_8-Gene

Paper: PMC11818396
